Gene lists read by software from the paper's tables and supplementary files (Rummagene). Names were converted to human gene symbols, whatever the organism studied; row order is not kept.

Genes (6): VIP, EGLN3, DUSP4, LMOD2, PCSK1, MAFF
Column: pone.0307091.s006.docx-0-Gene_Name

Genes (11): PCSK1, NADK, VIP, UNC5C, DIO2, SPON1, MAFF, GLS2, UTS2B, PER2, BMP2
Column: pone.0307091.s011.docx-0-S10_Table_Myopia_onset_vs_myopia_progression_Genes_with_occluded_vs_open_eye_differences_interacting_with_time_i_e_OcclVopen_time_interactions_over_the_full_day

Genes (15): RSPO2, ACOX2, DUSP4, CRHBP, MGP, NR2F2, PWP1, PRDM1, COL9A2, NOG, TH, HBEGF, MFSD2A, G0S2, PDE6B
Column: pone.0307091.s011.docx-0-S10_Table_Myopia_onset_vs_myopia_progression_Genes_with_occluded_vs_open_eye_differences_interacting_with_time_i_e_OcclVopen_time_interactions_over_the_full_day_1

Genes (16): RASL10A, MYL3, DUSP6, EPHA2, MYBPC3, TNNI2, NPNT, DUSP4, PISD, MIDN, TAMALIN, SPRY2, OCM2, MYL1, RHOBTB2, PCSK1
Column: pone.0307091.s011.docx-0-S10_Table_Myopia_onset_vs_myopia_progression_Genes_with_occluded_vs_open_eye_differences_interacting_with_time_i_e_OcclVopen_time_interactions_over_the_full_day_4

Genes (15): ANGPT2, FAM89A, NOLC1, MYH7B, VIP, TDP2, MYH7, PAK1IP1, ACTC1, LDB3, PER2, APOA1, SPON1, BMAL1, SMYD1
Column: pone.0307091.s011.docx-0-S10_Table_Myopia_onset_vs_myopia_progression_Genes_with_occluded_vs_open_eye_differences_interacting_with_time_i_e_OcclVopen_time_interactions_over_the_full_day_5

Genes (10): KRT40, RASL11A, ID3, TGFB3, ATOH8, RGS8, LBH, RGS16, SLMAP, ID2
Column: pone.0307091.s011.docx-1-CHOROID

Genes (17): C1orf198, NMUR1, VGLL3, SAMD11, NSMF, ETV6, WASF1, RAB3A, NPTXR, BTG2, INTS11, EML5, CCN1, ADGRB2, LIX1, GPRIN2, FXYD6
Column: pone.0307091.s011.docx-1-Unnamed_1

Genes (12): TMEM100, DIS3L2, MSI1, ID4, LYG2, CDR2L, CDC25A, SKIL, SNPH, DEFB4A, ARK2C, LECT2
Column: pone.0307091.s011.docx-1-Unnamed_2

Genes (16): CNKSR2, FOXM1, NOS1, CD24, TBC1D9, NCAPG2, ASTN1, TMEM59L, GIN1, SYT9, NUSAP1, CACNB3, IGF1, PISD, SGO1, CDH8
Column: pone.0307091.s011.docx-1-Unnamed_3

Genes (11): THBS4, PHF19, CLEC19A, GPC4, FXYD6, ARL13B, FGFR4, PRKCA, HTRA1, SLC4A2, CHRM4
Column: pone.0307091.s011.docx-1-CHOROID_1

Paper: PMC11259283
